Paper: PMC5495077
Gene lists read by software from the paper's tables and supplementary files (Rummagene). Names were converted to human gene symbols, whatever the organism studied; row order is not kept.

Column: supp_gr.216226.116_Supplemental_Table_4.xlsx-Sheet1-Human_Gene
Caption: Supplemental Material
Genes (124): ADRM1 ALKBH6 AP5M1 APOOL AQP11 ASPDH ATP5ME AUP1 BATF2 BNIP1 BTBD17 C10orf67 C1QBP C6orf118 C8orf33 CCDC142 CCDC158 CCDC166 CCDC174 CCDC177 CCDC34 CCDC66 CFAP53 CFAP54 CFAP92 CHAF1A CHPF CIBAR2 CLDN10 COA1 CRCP CTTNBP2NL DEK DGCR6L DNTTIP2 DPH6 EOGT ERCC1 EVC2 EXOSC6 FAM161B FAM177A1 FNBP4 FSIP1 GCNA GEMIN6 GPR180 GTF3C4 HEMK2 INSC IQCE IRAG2 KNTC1 LAMTOR3 LAS1L LENG1 LRRIQ1 LTV1 LYRM7 LYSMD2 MAP10 MED14 MED18 MED26 MICOS13 MRGBP MRNIP MRPL35 MRPL37 MRPL50 MRPS15 MRPS27 MRTFA MYCBPAP MYD88 NASP NCOA4 NDUFAF4 NELFB NEMP2 NHLH1 NOC2L OFD1 PCM1 POLR1F POLR3C PPHLN1 PPP1R21 PRR5 PRUNE1 PSMG3 RANGAP1 RB1CC1 REC8 RGS22 RICTOR RMI1 RNLS RPRD2 RTTN SAMD10 SDCCAG8 SDHD SENP8 SH3BP5L SLC50A1 SLC67A1 SNAPC1 SPATA7 SPMIP4 STPG1 STYXL1 SURF6 TEDC1 THAP9 TMEM143 TMEM17 TMEM170B TMEM237 TNRC6A TPX2 TTI2 VMA12 ZNHIT2

Column: supp_gr.216226.116_Supplemental_Table_2.xlsx-Hidden_genes-Austrognathia_sp
Caption: Supplemental Material
Genes (62): ACBD3 ATP5IF1 BACC1 BTBD7 C10orf67 C20orf96 C6orf118 CCDC33 CCDC34 CCDC57 CCDC83 CCDC89 CCNY CEP164 CFAP119 CFAP90 CLRN2 CNBD1 CSPG4 EIF3J EVC2 FAABTP FAM227A FBXO21 FIBP GPAA1 GPAT4 GPN3 HEATR9 HEBP2 IQCK KANSL2 KIAA0825 KIAA2012 KRI1 MED31 MOSPD2 MPV17 MRPL17 MTUS2 NAPRT NDUFB10 NIBAN2 PLIN2 PMFBP1 POLR2H PPOX PPP1R36 RNASEK SLC38A12 SORD SSR1 TCTN1 TDRD12 TEKTL1 THAP12 THNSL1 TIMM29 TMEM128 TMEM177 TRPT1 VPS37B

Column: supp_gr.216226.116_Supplemental_Table_2.xlsx-Hidden_genes-Lepadella_patella
Caption: Supplemental Material
Genes (21): ADTRP AIFM1 AKAP7 C9orf85 D2HGDH EMC4 GK HSPB2 KIN MRPL18 MRPL32 NDUFB5 NGLY1 PDE12 SSR1 SYS1 TENT2 TMEM131 TNNI1 TPRA1 XPNPEP1

Column: supp_gr.216226.116_Supplemental_Table_2.xlsx-Hidden_genes-Lepidodermella_squamata
Caption: Supplemental Material
Genes (29): AKAP17A ATP5ME CCDC166 CEP152 CIMIP6 CLDN10 F8A1 FBF1 FSIP1 GMNN HERPUD1 IER3IP1 LAS1L LHFPL2 LKAAEAR1 MIA2 MRNIP MTTP NEMP2 PHYH PPHLN1 PRAMEF14 PYCR3 SH2D5 STOX1 SURF6 TEDC1 TMEM134 ZNF503

Column: supp_gr.216226.116_Supplemental_Table_2.xlsx-Hidden_genes-Stenostomum_leucops
Caption: Supplemental Material
Genes (45): ABITRAM ATOX1 ATP5ME BIRC5 C10orf53 CCHCR1 CEP20 DCP1B ECSIT EVC2 FBXO21 FBXO7 FSIP1 GFRA3 HEATR9 HYLS1 LENG1 METTL23 METTL25 MRPL10 MRPL40 MRPL50 MRPS27 MRPS30 NDUFB10 NSRP1 PET117 PEX16 PMFBP1 POLR1F PRAMEF14 PROSER3 RPP25L SAMD10 SERF2 SLC35F3 SLC39A3 SON SPMIP10 TBCA TEDC1 TMEM179 TMEM198 TTC24 ZNF503

Column: supp_gr.216226.116_Supplemental_Table_2.xlsx-Hidden_genes-Microstomum_lineare
Caption: Supplemental Material
Genes (70): AKNA APLF APOOL ATP5ME C20orf96 CARF CCDC158 CCDC166 CCDC18 CCDC57 CEP295 CEP57L1 CLDN10 COBLL1 EVC2 FAM185A FBXO43 GDPD2 GON4L GPALPP1 HYKK LENG1 LHFPL2 LIAT1 MAP10 MED11 MIA2 MICOS13 MIMS1 MKI67 MRNIP MRPL10 MRPL27 MRPL35 MRPL37 MRPL50 MRPS15 MRPS30 MTBP MTFR1 MZT2A NDUFAF2 NDUFB10 NDUFS5 NEMP2 NHLH1 NUMA1 ODR4 PET117 POLR3GL PRAMEF14 RAMAC RNF220 SAMD10 SLC35F3 SMPD3 SSX2IP TACO1 TEDC1 TMEM143 TMEM198 TMEM237 TMEM256 TMEM47 TOR1AIP1 TP53BP1 TTC23 VEZT VMA12 ZSWIM1

Column: supp_gr.216226.116_Supplemental_Table_2.xlsx-Hidden_genes-Macrostomum_cf_ruebushi
Caption: Supplemental Material
Genes (126): AIFM1 AKIRIN1 ANAPC10 ANKFN1 AQP11 ATG101 BABAM1 BATF2 BNIP1 BTBD7 C20orf96 CBY1 CCDC166 CCDC169 CCDC17 CCDC174 CCDC178 CCDC18 CCDC24 CCDC33 CCDC51 CCDC57 CCM2 CDR2L CEP128 CEP43 CEP89 CHMP6 CHPF CIBAR2 CLDN10 CLHC1 COA7 COG7 CRCP CYB561D2 DCTN3 DEDD DOT1L DTHD1 DZIP1L ECSIT EI24 ELMO1 EMC7 EVC2 EXOSC6 FAM227A FAM228B FAM234B FBXO33 FITM2 FSIP1 GEMIN6 GLMP GTF2E1 GTF3C5 HAAO HDGFL3 HOATZ IBA57 INTS7 IQCE KIAA0825 KIAA1217 KIAA2012 KLHDC9 LMF1 LRP2BP M6PR MAOA MCM3AP MDP1 MEN1 METTL25B MIIP MMP21 MRPL10 MRPL44 MRPL48 MRPS27 MTUS2 NDUFB10 NOC4L NOP9 NOS1AP NRSN1 NUP58 OFD1 PET117 PIGQ PLA2G5 PMFBP1 POLA2 POLD2 PRORP PUS3 RNMT RPP25L RRBP1 RTTN RUNDC3A SAXO4 SEC16A SH2D5 SLC10A2 SLC33A2 SLC9D1 SMOC2 SPATS1 SPMIP7 STPG2 SUDS3 TAB2 TDP1 TMEM237 TMEM35A TMEM39A TMEM47 TRDMT1 TSHZ1 TTI1 UQCC1 WDR93 ZCCHC2 ZNF839

Column: supp_gr.216226.116_Supplemental_Table_2.xlsx-Hidden_genes-Macrostomum_lignano
Caption: Supplemental Material
Genes (75): AKAP9 ANAPC5 AP5M1 APLF ATOSA BLOC1S4 BLOC1S6 C8orf33 CBY1 CCDC142 CCDC166 CCDC171 CCDC34 CEP57L1 CFAP418 CHCHD4 CIMIP6 CIP2A CMC4 COX16 ECSIT EVC2 EXOSC6 FBXO47 GDPD2 GLMP GTF3C4 GTSF1 HYLS1 ICE2 LAMTOR4 LAMTOR5 LYSMD3 MAP10 MICOS13 MIPOL1 MPHOSPH9 MRNIP MRPL10 MRPL22 MRPL27 MRPL35 MRPL40 MRPL50 MRPS15 MRPS27 NIBAN2 NMRAL1 NMRK2 NPAT NRSN1 NUDT19 PET117 POLR3D RNASEH2B SAMD10 SAXO6 SMCR8 SMIM20 STPG3 SUDS3 SURF6 SZRD1 TAB2 TELO2 TMEM123 TMEM128 TMEM237 TMEM254 TMEM47 TMEM53 TPX2 UBAP2L ZCCHC2 ZNF839

Column: supp_gr.216226.116_Supplemental_Table_2.xlsx-Hidden_genes-Stylochus_ellipticus
Caption: Supplemental Material
Genes (53): ADISSP ASXL3 BBS12 C8orf76 CALCOCO2 CCDC142 CCDC18 CCDC57 CCDC66 CLDN10 COA1 COX16 CUEDC2 FBXO43 IRF2BP2 LAMP5 LAMTOR1 MAP10 MED11 MICOS13 MND1 MPHOSPH9 MRNIP MRPS27 MTBP MTFR1 NALF2 NDUFAF4 NDUFB10 NELFA NIBAN2 NPAT OST4 OTOA PET117 POLR1F PPP1R35 PRAMEF14 PROSER3 PTCD3 RAMAC SMPD3 STX8 TEX11 TGOLN2 TMEM177 TMUB1 TOR1AIP1 UBAP1 UBE3D VIPAS39 ZSWIM1 ZSWIM3

Column: supp_gr.216226.116_Supplemental_Table_2.xlsx-Hidden_genes-Xenoprorhynchus_sp_I
Caption: Supplemental Material
Genes (152): ABT1 ADISSP ADTRP AFTPH AKNA AMMECR1 AMN AP5Z1 AQP11 ARMC2 ASMTL BICDL1 C1orf87 C2CD2 C6orf118 C9orf78 CASZ1 CCDC142 CCDC15 CCDC150 CCDC169 CCDC17 CCDC18 CCDC191 CCDC22 CCDC24 CCDC34 CCDC57 CDC6 CDT1 CFAP36 CHMP7 CHPF CIMIP6 COA1 CRCP CSPG4 DEDD DEUP1 DNAAF3 ECSIT EMC1 EVC2 EXOC2 EXOSC6 FAM234B FBXO4 FSIP1 GATAD2A GFRA3 GGCT GLT1D1 GRIPAP1 GTF3C1 GTF3C4 HAX1 HEATR1 HEXD HSPBP1 HYCC1 HYLS1 IBA57 IFT43 IQCK KIAA2012 KLHDC9 LAMTOR3 LENG1 LIAT1 LSM12 MAP10 MDP1 MED12 MED17 MED22 MED27 MED31 MICOS13 MKRN2OS MPDU1 MRPL10 MRPL30 MRPL40 MRPL47 MRPS15 MRPS18B MSL3 NAA35 NAGS NBN NCOA4 NDEL1 NDUFAF4 NDUFAF5 NDUFB10 NDUFB11 NDUFB3 NOC4L NOXRED1 NUP210 NUP214 NUS1 OAZ1 ODR4 OFD1 ORC1 OSCP1 OVCA2 PDCD10 PET117 PIERCE1 PLEKHD1 POLA2 PPHLN1 PPT1 PRAMEF14 PSMG1 QTGAL RABEP1 RASSF8 RB1CC1 RGS22 RIC1 RTTN SASH3 SDCCAG8 SELENOM SLBP SLC10A1 SLC35A4 SLC60A2 SNAPC3 SNX14 SPMIP4 SPRING1 STK11IP STOX1 TCEANC2 TEKTL1 TMEM177 TMEM237 TMEM53 TMEM94 TPGS1 TPR TTC24 UBIAD1 UTP20 ZMAT1 ZNF503 ZNHIT1 ZNHIT6

Column: supp_gr.216226.116_Supplemental_Table_2.xlsx-Hidden_genes-Geocentrophora_applanata
Caption: Supplemental Material
Genes (81): AKNA AMN APOOL BAHCC1 BBS12 BICDL1 BORCS7 C6orf118 CCDC125 CCDC142 CCDC158 CCDC18 CCDC24 CCDC34 CCDC57 CHMP7 CLDN10 CLSPN CNPPD1 COA1 COMMD3 COX6C CYB561D2 DISP1 EBPL EVC2 EXOSC6 FAM185A FAM234B FBH1 GTF3C4 HAPSTR1 HAX1 HERPUD1 INAVA INO80E INTS15 IRAG2 KANSL3 LEKR1 LSM11 MDP1 MED1 MPHOSPH9 MRPL10 MRPL35 MRPL50 MRPS15 MTUS2 NALF2 NCOA4 NDUFA1 NHEJ1 NHLH1 NPAT OAZ1 PET117 POLR1F PPP1R35 PRAMEF14 PSMG3 RETSAT RIF1 RIPOR2 RPA3 RPP30 SAAL1 SAXO6 SMG9 SMPD3 SPICE1 SRRD SYCP2 TEDC1 TEKTL1 TMEM132C TMEM198 TMEM242 VEZT VIPAS39 ZMYND15

Column: supp_gr.216226.116_Supplemental_Table_2.xlsx-Hidden_genes-Prorhynchus_sp_I
Caption: Supplemental Material
Genes (130): AKNA AQP11 ASCC2 BORCS7 C19orf44 C1orf87 C20orf96 C2CD2 C2CD3 CBY1 CCDC157 CCDC158 CCDC17 CCDC34 CCDC74B CCDC83 CCM2 CD2BP2 CDC45 CDT1 CEP89 CFAP20DC CIMIP6 CLDN10 COG1 CREBRF CTTNBP2NL CUEDC1 CYB561D2 DACH1 DGCR6L DTHD1 EBF2 ECSIT EIF3J EXOSC6 FAM185A FAM227A FAM227B FBH1 FBXO21 FBXO25 FBXO39 GET1 GGNBP2 GMNN GTF3C4 HDHD3 HEATR9 HOATZ HYCC1 ICE2 INAVA INO80E IPPK KPTN LIAT1 MDP1 MED4 MEIOB METTL25B MICOS13 MKRN2OS MRPL10 MRPL35 MRPL40 MRPL50 MRPS15 NALF2 NDUFAF4 NFIA NMRK2 NOXRED1 NSRP1 NUP188 NUP54 OAZ1 OFD1 PET117 PITPNM3 POLR1F POLR3GL PPHLN1 PPP1R36 PRAMEF14 PRRC1 RAB3IP RETREG3 RGS22 RIC8A RIPOR2 RPA3 RRP15 RTTN RUSF1 SAMD4A SAT1 SCLT1 SH3BP5L SMOC2 SMPD3 SMPD4 SPAG8 SPMIP10 SPMIP4 SPMIP7 SRRD SSX2IP SUZ12 SZRD1 TEDC1 TMEM101 TMEM198 TMEM205 TMEM214 TMEM232 TMEM234 TMEM237 TNRC6A TPR UBLCP1 VEZT VMA22 WAPL XKR6 ZMYND15 ZNF503 ZNF839 ZSWIM1 ZSWIM5

Column: supp_gr.216226.116_Supplemental_Table_2.xlsx-Hidden_genes-Prorhynchus_alpinus
Caption: Supplemental Material
Genes (131): ADISSP AKAP17A AKNA ALMS1 AMN APOOL AQP11 ARID2 ARL14EP ATOSA AUP1 BABAM2 BAHCC1 BCCIP BLOC1S6 BRCA2 C1orf87 C20orf96 C9orf85 CCDC125 CCDC158 CCDC166 CCDC169 CCDC17 CCDC171 CCDC18 CCDC181 CCDC191 CCDC24 CCDC57 CEP89 CFAP36 CLDN10 CMC1 CNTLN COA1 COL15A1 CPLANE1 CTTNBP2NL CYB561D2 DEUP1 DHH DOLK EFCAB12 EVC2 EXOSC6 FAM194C FAM8A1 FBXO15 FBXO36 FBXO39 FGFR1OP2 FSIP1 GCNA GFRA3 GPM6B HAX1 HENMT1 HERPUD1 HMGXB4 INAVA INO80C INO80E INTS10 INTS13 IRF2BP2 KIAA0825 KIAA1217 KIAA2012 KRI1 LAS1L MAP10 MARF1 MDP1 MICOS13 MOSPD1 MRPS15 MTUS2 MVB12B NALF2 NCAPG NCOA4 NDUFAF4 NEMP2 NUFIP1 OAZ1 OSTM1 PET117 PIGV PLIN2 POLR1F PP2D1 PPHLN1 PPP1R10 PRAMEF14 PRRC1 PYM1 RGP1 RGS22 RRP15 SAXO6 SDCCAG8 SECISBP2L SLC35F3 SLX1A SMOC2 SMPD3 SNRNP27 SPAG8 SPMIP7 STPG1 STX17 TANGO6 TCHP TDP1 TMEM123 TMEM134 TMEM17 TMEM198 TMUB2 TPGS1 TTC23 TTC7B UBAP1 VIPAS39 WARS2 ZMAT1 ZNF503 ZNF839 ZNHIT1 ZSWIM3

Column: supp_gr.216226.116_Supplemental_Table_2.xlsx-Hidden_genes-Gnosonesimida_sp_IV
Caption: Supplemental Material
Genes (93): ATP5MK BNIP1 BUB1B C10orf53 C12orf57 C20orf96 C2CD2 C6orf118 CACNG5 CCDC142 CCDC150 CCDC17 CCDC171 CCDC57 CD2BP2 CEBPG CEP85 CIP2A COA1 COBLL1 COX7C CREBRF DGCR6L DTNBP1 EIF3J ESPL1 EVC2 FAM228B FBXO39 FUNDC1 GET1 GON4L GSDME GTF3C2 INTS15 LAMTOR5 LENG1 LYSMD3 MAP10 MED18 METTL25 MIA2 MIEF1 MPHOSPH9 MRPL35 MRPL37 MRPL48 MRPL50 MRPS15 MRPS27 NDUFB10 NDUFS5 NEMP2 NPTX1 NSRP1 NUMA1 NUP58 PATL1 PET117 PEX16 PIGX PMFBP1 POLR1F POMP PRAMEF14 RPP30 RTP4 SASH1 SDCCAG8 SMIM15 SMIM20 STOX1 STX17 TAB2 TACO1 TBCA TGOLN2 TMEM134 TMEM143 TMEM177 TMEM214 TMEM234 TMEM237 TMEM256 TMEM47 TTC23 TTC24 TTI2 UBAP1 UBAP2L VMA22 ZNF503 ZNHIT1

Column: supp_gr.216226.116_Supplemental_Table_2.xlsx-Hidden_genes-Lehardyia_sp
Caption: Supplemental Material
Genes (106): ABHD18 ABI2 ADAP1 AIFM1 AKAP14 ALG2 ALMS1 ANOS1 APLF ARFGAP2 ASCC2 BOK BUB1B C11orf65 C1QBP C2orf81 CCDC74B CCDC83 CFAP95 CKAP5 COA1 COX15 DNAAF2 DRAM2 DRC7 EIF4G2 EMC4 EPS8 FAM227A FHAD1 FSIP1 GLMP GOLGA4 GPM6B HEATR9 IDI1 IK IQCH IRAK1BP1 ITPA LIN9 LOC400499 MAP2 MATCAP1 MGST3 MKI67 MRPL10 MRPL17 MRPL19 MRPL35 MRPS15 MTOR MTTP MTX3 MVK NANOS1 NBR1 NCLN NDUFA1 NDUFA13 NDUFAF2 NDUFB9 NPRL3 NSUN2 OTC OTUD6B PBDC1 PCF11 PDCD2L PEX16 PHF8 PIGW PIH1D2 POLR1A POLR2H PPP4R3A PPP6R1 PRKCSH RAB11FIP3 RAD51 RANGAP1 RB1CC1 RGS22 RINT1 SAMD15 SAXO4 SLC38A9 SLC50A1 SMARCD1 SMDT1 SNX32 SPAG8 SPARC SPTSSA SZT2 TIMM23 TLCD2 TMEM237 UQCR11 VPS13A VPS26C VPS37B VPS51 VWA3B ZNF862 ZRANB1

Column: supp_gr.216226.116_Supplemental_Table_2.xlsx-Hidden_genes-Microdalyellia_sp
Caption: Supplemental Material
Genes (99): ALG14 ARMC6 ASRGL1 ATOX1 ATP5ME BACC1 BLTP3B BNIP1 C2CD2 C2orf81 CACNA2D3 CAMSAP3 CAND2 CCDC178 CCDC24 CDT1 CEBPZ CEP112 CEP95 DOK7 DRC10 DRC2 DTWD1 DZIP1L ESPL1 EXOC3 EXOSC8 FHAD1 FITM2 FSIP1 GAB1 GCC1 GMNN GSE1 HEATR6 HTT HYKK IFRD1 INO80C KDM1A LAMTOR5 LARGE2 LITAF LRRFIP2 M6PR MAP10 MBD2 MDC1 MEAF6 MED23 METTL25 MRPL21 MRPL27 MRPL37 MRPS17 MRPS27 MTX3 MZT2A NCOA4 NDUFA7 NDUFS5 NIBAN2 ODF2 OFD1 PATL1 PLD6 PLXNA1 POLR3H RAB3GAP2 RFT1 RGS22 RPRD1B RTP4 SAMD3 SDAD1 SPAG8 SPARC SPATS1 SPG11 SPMIP10 STPG3 SZT2 TAF7 TBCA TGS1 TIMM22 TMEM131 TMEM62 TNRC6A TOR1AIP1 TPCN2 TPGS2 VWA3B WDR87 XRRA1 ZCCHC2 ZNF385B ZNF385D ZW10

Column: supp_gr.216226.116_Supplemental_Table_2.xlsx-Hidden_genes-Rhynchomesostoma_rostratum
Caption: Supplemental Material
Genes (114): ADISSP AMN ANAPC4 ANAPC5 AP5M1 APOOL AQP11 C10orf67 C1QBP C2CD2 CACNG5 CCDC142 CCDC166 CCDC57 CCDC74B CDT1 CFAP20DC CFAP418 CHPF CIMAP3 CIPC CLDN10 CLRN2 COA1 CPLANE1 CRCP CREBL2 DEDD DNTTIP1 ECSIT ERG28 EVC2 EXOSC6 FAM185A FAM234B FBXO4 FSIP1 GCC1 GFRA3 GOLGA3 GON4L GRIPAP1 GSDME GSE1 GTF2H5 HBZ HENMT1 HPS5 HYCC1 IFRD1 IFT22 INTS10 KANSL3 KIAA0825 KICS2 LAMTOR3 LAS1L LIAT1 LSM12 LYSMD2 MAD1L1 MAP10 MED11 MED27 MICOS13 MIEF1 MMS19 MPHOSPH9 MRPL10 MRPL27 MRPL35 MRPL50 MRPS15 MRPS30 MTTP MTUS2 MUS81 NCOA4 NDC1 NDUFAF4 NDUFS5 NGFR NOP9 NPTX1 NUDT19 ODR4 PCED1B PET117 PIGZ PPCS RAMAC RPP30 RYBP SAAL1 SFI1 SLC50A1 SMKR1 SMPD3 SNRNP27 SPAG8 STOX1 SURF6 TCTN1 TIMM29 TMEM101 TMEM134 TMEM138 TMEM179 TMEM237 TMEM47 TMEM9B TOMM22 TOR1AIP1 UBAP2L

Column: supp_gr.216226.116_Supplemental_Table_2.xlsx-Hidden_genes-Provortex_cf_sphagnorum
Caption: Supplemental Material
Genes (40): ABHD6 ARPP19 ATOSA AUH BORCS5 BTBD17 CCDC66 CD63 CEP19 CFAP119 CFAP418 CWC25 DIS3L2 GGCT GPAA1 HECA MAEA METTL24 MIOS MON1A MORN3 MROH1 NDUFA13 NDUFS5 NIBAN2 PLEKHA3 RFX3 SERBP1 SH2D5 SPARC SPEF2 SPMIP10 SPMIP5 SPON1 TMEM184B TUT4 TXLNG VDAC1 ZC4H2 ZFYVE19

Column: supp_gr.216226.116_Supplemental_Table_2.xlsx-Hidden_genes-Solenopharyngidae_sp
Caption: Supplemental Material
Genes (125): ADISSP AKAP13 AMT APPL2 ATF6B BAK1 BEGAIN BLOC1S6 BUD31 C8orf89 CABLES1 CCDC142 CCDC17 CCDC177 CCDC33 CCDC40 CCDC57 CCDC66 CCNQ CEBPZ CEP135 CEP295 CEP95 CFAP221 CHPF CNKSR3 COBLL1 COG6 CPSF6 CTNND2 CYB5D2 DAGLA DEK DEUP1 DNAAF4 DNMT3A DRC5 ECSIT EIF3M ELP4 EMC4 ERMP1 EXD2 EXOC8 F8A1 FAM228B FITM2 FRRS1 GCSH GOLGA1 GOLGA2 GPR155 GRIPAP1 HEATR6 HTATSF1 IFT43 INTS7 KIAA2012 KICS2 LIAT1 LMBR1L LOC102725191 MALSU1 MARF1 MBLAC1 MOCS1 MROH1 MRPL32 MRPL40 MRPL51 MRPS25 MTX3 NAIP NASP NCKAP1L NCOA4 NDUFB11 NGLY1 NIBAN2 NOXRED1 ODR4 PIGW PLA2G5 PNN PPP1R10 PROM1 PSEN1 RAB3IP RB1CC1 RFT1 RTP4 SCG5 SERGEF SH3BGRL2 SH3BP5L SLC39A9 SLC50A1 SLC60A2 SMPD3 SNX14 SPAG8 SPARC SRF STEEP1 TDRD1 THOC7 TMEM123 TMEM143 TMEM145 TMEM17 TMEM214 TMEM237 TMEM259 TMEM35A TMEM47 TMEM62 TOMM40 TPCN2 TSLIG3A URB1 VIPAS39 YIPF1 YIPF4 ZC2HC1A ZCCHC7

Column: supp_gr.216226.116_Supplemental_Table_2.xlsx-Hidden_genes-Prosogynopora_riseri
Caption: Supplemental Material
Genes (76): ADCY9 AKAP7 AP5Z1 ATP5PD BATF2 BLOC1S6 BROX C1QBP C2orf81 CCDC158 CCDC177 CCDC18 CCDC57 CCDC88A CFAP46 CIRSR CNPPD1 CRCP CSDE1 DCDC2 DIP2A DRC10 DTHD1 FAM76A FBXO33 GSS HEATR5A HHAT IFT74 INTS13 IRF2 KIAA1328 LAMTOR1 LHPP LYSMD3 MACROD2 MDP1 MICOS13 MLEC MRPL16 MRPL24 MRPL35 MRPL39 MRPL50 MTR MYD88 NDUFAF4 NMT1 NOG NUP188 ORC1 PDSS2 PGAP3 PHTF2 PLEKHH1 PLIN2 PRPF3 PSMG2 RPA1 SLC60A2 SMG9 SMYD2 SPMAP1 SPMIP5 STRA6 SYN2 SYPL1 TGOLN2 THUMPD2 TPGS1 TSHZ1 TSNAXIP1 UBR2 UBXN4 ZCCHC2 ZSWIM1

Column: supp_gr.216226.116_Supplemental_Table_2.xlsx-Hidden_genes-Monocelis_fusca
Caption: Supplemental Material
Genes (82): ANAPC5 ARV1 ATP5PD BLOC1S4 C10orf53 C1orf87 C20orf96 C6orf118 C8orf33 C8orf89 CCDC138 CCDC142 CCDC158 CCDC166 CCDC177 CCDC24 CCDC34 CCDC57 CCHCR1 CLDN10 COA1 COBLL1 COX7C CRCP DALRD3 EBPL EFCAB12 ESPL1 EVC2 EXOSC6 FAM194C FAM234B FSIP1 GMNN GRIPAP1 GTSF1 HAUS6 HAX1 IBA57 INO80E IRAG2 JAGN1 LSM11 MAP10 MIIP MRM1 MRNIP MRPL34 MRPL35 MTFR1 MZT2A NALF2 NDUFA1 NGB NOTUM NPAT PET117 PIGH PIGX PLA2G5 PMFBP1 PPP1R35 PRAMEF14 PROX1 PRR5 RAMAC SLC48A1 SPMIP10 TAB2 TMEM134 TMEM143 TMEM186 TMEM254 TMEM47 TMEM60 TPRKB TPX2 UBAP1 UQCR11 VHL ZSWIM1 ZSWIM3

Column: supp_gr.216226.116_Supplemental_Table_2.xlsx-Hidden_genes-Bothriomolus_balticus
Caption: Supplemental Material
Genes (98): ARFGEF3 ARL6IP1 ATG2B ATP5PD ATPSCKMT AXIN2 C1QBP C2orf81 CCDC150 CCDC166 CCDC81 CCM2 CFAP73 CFAP77 CFAP92 CMC4 COG4 CRHBP CROCC CTNND2 CWC15 CYB561D2 DCDC1 DOK1 DPH6 DTHD1 DYM EHD1 EXOSC6 FAM120A FAM228B FBXO25 FBXO47 FHAD1 GTF3C1 HSPB2 IQCE IQCK KICS2 KIN LITAF MBOAT7 MCOLN2 MICOS13 MRPL10 MRPL21 MRPL35 MRPL37 MRPL49 MRPL51 MRPS15 MRPS16 MRPS30 MRPS6 MTMR6 MTUS2 MYD88 NDUFA1 NDUFB10 NOG PELO PEX16 PIGN PMFBP1 PPCS PRR5 RIPOR2 RRBP1 RTP4 RTTN SAMD15 SAXO4 SCAPER SLC8A1 SPAG17 SPATA1 TIMM29 TMEM167A TMEM184B TMEM214 TMEM47 TMF1 TOGARAM1 TPD52 TPGS1 TRIP11 TSHZ1 TSNAXIP1 TTI1 UAP1 UQCR11 UQCRQ WBP4 YIPF6 ZNF503 ZNF839 ZNHIT1 ZNHIT6

Column: supp_gr.216226.116_Supplemental_Table_2.xlsx-Hidden_genes-Protomonotresidae_sp
Caption: Supplemental Material
Genes (128): ADAT3 AKNA AQP11 ARL14EP ATXN7L3 BAG1 BORCS7 BTBD7 C10orf53 C10orf67 C1orf87 C20orf96 C6orf118 CCDC112 CCDC142 CCDC158 CCDC166 CCDC17 CCDC34 CCDC57 CEP112 CEP295 CEP44 CFAP36 CFAP95 CHCHD4 CHMP7 CLDN10 CNTLN COA1 COMMD4 CPPED1 DTWD1 EFCAB12 ERICH2 EVC2 FAM177A1 FAM234B FBXO25 FREM1 FSIP1 GCC1 GDPD1 GET1 GGCT GON4L GRAMD2B GTPBP6 HERPUD1 HIGD1A HS6ST3 IBA57 INSC IRF2 KICS2 LAS1L LHFPL6 LRRIQ1 MAD1L1 MAD2L1 MAP10 MAPKAP1 MDP1 MED18 MIA2 MKRN2OS MRM1 MRPL10 MRPL35 MRPL48 MRPL50 MRPL54 MRPS27 MRPS7 MTUS2 MVB12B NALF2 NANOS1 NCOA4 NDUFAF4 NDUFB10 NGB NIBAN2 NOP9 NPAT NTHL1 NUP58 OFD1 ORC4 OSTM1 PATL1 PEX11B PGS1 PIGH PIH1D1 PMFBP1 POLR1F PP2D1 PSMF1 RASSF8 SFI1 SLC48A1 SPAG8 SPARC SPATS1 SPG11 SPICE1 SPMIP4 SRRM2 SSX2IP STX17 SYCP2 TACO1 TIMELESS TMEM101 TMEM134 TMEM143 TMEM254 TMEM258 TMEM70 TNRC6A TOMM22 TPGS1 UBAP2L VMA12 WDR54 ZC3H18 ZNHIT2

Column: supp_gr.216226.116_Supplemental_Table_2.xlsx-Hidden_genes-Kronborgia_cf_amphipodicola
Caption: Supplemental Material
Genes (102): ALMS1 BET1 BIN3 BUB1B C10orf67 C19orf44 C8orf89 CCDC13 CCDC142 CCDC150 CCDC166 CCDC169 CCDC17 CCDC181 CCDC89 CEP112 CEP152 CEP20 CEP44 CFAP53 CHCHD4 CHCHD7 CIMAP2 CLDN10 CLNS1A CRCP DPM3 ECSIT EDC3 ESCO2 F8A1 FSIP1 GATC GET1 GFRA3 GHDC GON4L GPM6B GTF3C1 GTF3C4 HAX1 HBZ HEATR9 HERPUD1 IFT20 INTS10 INTS15 KIAA0825 KICS2 KXD1 LHFPL6 LIAT1 LYSMD2 MAPKAP1 MED1 MED18 MIA2 MPHOSPH9 MRPL10 MRPL27 MRPL48 MRPL50 MRPS15 MRPS27 MTTP MTX3 NALF2 NDUFB11 NEMP2 NGB NOXRED1 NPTX1 NUDT19 NUP188 OAZ1 OTOP2 PATL1 PCM1 PET117 PM20D2 SASH3 SFI1 SLC35F3 SLC48A1 SNAPC1 SPATS1 SPMIP10 SSX2IP SUDS3 TCTN3 TEX47 TMEM101 TMEM143 TMEM256 TMEM60 TTC23 VEZT VMA12 ZC3H18 ZNF503 ZNF839 ZSWIM3

Column: supp_gr.216226.116_Supplemental_Table_2.xlsx-Hidden_genes-Bdelloura_candida
Caption: Supplemental Material
Genes (124): AMN ANKFN1 AP5M1 AQP11 ATP5IF1 ATXN7 BCAP31 BICDL1 BNIP1 BOK C10orf67 C1QBP C6orf118 C7orf25 CCDC142 CCDC158 CCDC178 CCDC34 CCDC51 CCDC66 CCDC90B CEP131 CEP152 CEP44 CFAP144 CFAP92 CHAF1A CIMAP3 CLNS1A CNOT11 CNTLN COX11 CRCP DAXX DCTN3 DEF6 DOK1 DYM EFCAB12 EIF3J EVC2 EXOSC3 EXOSC6 FAM234B FIS1 GATAD2A GCC1 GLMP GLT1D1 GOLGA3 GPM6B GPR155 GPRIN1 HEATR9 HYCC1 HYLS1 INTS15 IRF2 LENG1 MAP10 MCC MIMS1 MPHOSPH9 MRPL27 MRPL48 MRPL58 MRPS23 MTTP MYD88 NAA35 NASP NBR1 NCOA4 NDUFA1 OFD1 ORAI2 OSTM1 PACS2 PARL PFDN1 PMFBP1 PPHLN1 PPP1R10 PRKRA PSPH RGS22 RIF1 RNF25 RNMT RPL28 RPL30 RTP4 RTRAF SAAL1 SCLT1 SDHAF1 SETD4 SH3BP5L SMKR1 SNX13 SPAG8 SPATA7 STAG1 SZT2 TMEM128 TMEM134 TMEM138 TMEM143 TMEM231 TMEM39A TNRC6A TOMM22 TPD52 TPR TPST1 TRMT2A TTC23 TTI2 UTP3 VMA22 ZNF385D ZNF598 ZSWIM1 ZSWIM8

Column: supp_gr.216226.116_Supplemental_Table_2.xlsx-Hidden_genes-Dendrocoelum_lacteum
Caption: Supplemental Material
Genes (177): ABITRAM ADPRS AKNA ALMS1 AMN AMY1A ANAPC5 AQP11 BEGAIN BICDL1 BIN3 BNIP1 C10orf67 C18orf32 C1QBP C1orf87 C2CD2 C2orf69 CCDC125 CCDC142 CCDC150 CCDC157 CCDC158 CCDC166 CCDC22 CCDC34 CCDC57 CCDC62 CCDC66 CCDC83 CCP110 CEP152 CEP20 CEP295 CEP43 CEP89 CFAP53 CFAP73 CHAF1A CHCHD4 CIBAR2 CIP2A CMC1 CMC4 CNBD1 COX16 CRCP CUEDC1 CYB561D2 DCTN3 DGCR6L DPM3 DTHD1 DTWD2 EIF1AD EOGT EVC2 FAM149B1 FAM151B FAM228B FAM76A FBF1 FBXO47 FSIP1 GEMIN6 GLT1D1 GOLGA4 GPATCH4 GPR180 GTF3C1 HDHD3 HEATR6 HHAT HROB HYKK INSC IRAG2 KIAA2012 KLRG1 LCA5 LKAAEAR1 LRRIQ1 MAP10 MDC1 MED11 MED18 MED22 METTL23 MGME1 MIIP MKI67 MMS19 MNT MOCS2 MPHOSPH9 MRPL35 MRPL50 MRPL54 MRPS15 MRPS23 MTFR1 MTTP NALF2 NOXRED1 NPL NPRL3 NRSN1 NUDT17 NUDT19 NUP58 NUS1 ODR4 PBDC1 PEX2 PIGZ PRDM8 PRR5 PRUNE1 PSMF1 PTRHD1 RB1CC1 RGS22 RMI1 RNF32 RPA2 RPP25L RPP30 RTP4 SAAL1 SAMD10 SASH3 SLC18B1 SLC33A2 SLC35F3 SLC46A3 SLC50A1 SLC9D1 SMKR1 SNAPC1 SPMIP10 SPMIP7 STPG1 TAF9 TDRD12 TELO2 TEX15 TEX261 TEX47 THNSL2 TIMM29 TIPRL TMEM107 TMEM128 TMEM134 TMEM143 TMEM17 TMEM170B TMEM177 TMEM234 TMEM256 TMEM60 TMEM70 TMEM9B TNRC6A TOR1AIP1 TRERF1 TRIAP1 TRUB2 TSEN34 TSNAXIP1 TTI2 URB1 VMA12 VMA22 VPS37B ZCWPW1 ZNHIT2

Column: supp_gr.216226.116_Supplemental_Table_2.xlsx-Hidden_genes-Girardia_tigrina
Caption: Supplemental Material
Genes (71): AKAP9 AKNA ALMS1 ANAPC5 ASCC2 BLVRB BNIP1 BTBD17 C10orf67 C8orf33 C8orf89 CCDC142 CCDC166 CCDC17 CCDC57 CCDC66 CEP152 CLDN10 CNST COA1 DTNBP1 EFCAB12 EVC2 EXOSC6 FAM228B FSIP1 GET1 GOLGA3 GON4L GTF3C4 HAX1 HYKK INSC INTS15 IRAG2 LENG1 LKAAEAR1 LYRM7 MAP10 MICOS13 MRNIP MRPL10 MRPL27 MT-CYB MYD88 NASP NCOA4 NDUFA10 NEMP2 NSRP1 NUDT19 PFDN1 POLR3C PSMF1 PSMG2 RB1CC1 RPP25L SDCCAG8 SRRM2 TMEM143 TMEM177 TMEM237 TMEM47 TPGS1 TTI2 UBAP1 UBAP2L VEZT WHAMM ZC3H18 ZNF503

Column: supp_gr.216226.116_Supplemental_Table_2.xlsx-Hidden_genes-Schmidtea_mediterranea
Caption: Supplemental Material
Genes (194): ADRM1 AKNA ALKBH6 AP5M1 APOOL AQP11 ASPDH ATP5ME AUP1 BATF2 BNC2 BNIP1 BTBD17 C10orf67 C1QBP C6orf118 C8orf33 CCDC142 CCDC157 CCDC158 CCDC166 CCDC17 CCDC174 CCDC177 CCDC178 CCDC181 CCDC34 CCDC57 CCDC66 CCDC83 CCP110 CEP128 CEP152 CEP20 CFAP46 CFAP53 CFAP54 CFAP92 CHAF1A CHCHD4 CHPF CIBAR2 CIP2A CLDN10 CLRN2 CLSPN CNBD1 COA1 COBLL1 CRAMP1 CRCP CTTNBP2NL DAG1 DEK DGCR6L DNTTIP1 DNTTIP2 DPH6 DTNBP1 EOGT ERCC1 ERICH2 EVC2 EXOSC6 FAM161B FAM177A1 FAM228B FAM234B FBF1 FNBP4 FSIP1 GCNA GDPGP1 GEMIN6 GOLGA3 GON4L GPATCH3 GPR180 GRIPAP1 GSE1 GTF3C1 GTF3C4 HEMK2 IBA57 INSC INTS10 IQCE IRAG2 KNTC1 LAMTOR3 LAS1L LENG1 LIAT1 LRRIQ1 LSM11 LTV1 LYRM4 LYRM7 LYSMD2 MAP10 MED14 MED17 MED18 MED26 MEIOB MIA2 MICOS13 MPHOSPH9 MRGBP MRNIP MRPL10 MRPL35 MRPL37 MRPL40 MRPL50 MRPL52 MRPS15 MRPS18B MRPS27 MRTFA MYCBPAP MYD88 NALF2 NASP NCOA4 NDUFA1 NDUFAF4 NELFB NEMP2 NHLH1 NOC2L NUDT19 OAZ1 OFD1 PCM1 PLIN2 POLR1F POLR3C PPHLN1 PPP1R21 PRR5 PRUNE1 PSMG3 RANGAP1 RB1CC1 REC8 RGS22 RICTOR RMI1 RNLS RPAIN RPRD2 RTTN SAMD10 SASH1 SDCCAG8 SDHD SENP8 SFI1 SH3BP5L SLC48A1 SLC50A1 SLC67A1 SMCR8 SMG9 SNAPC1 SPAG8 SPATA7 SPMIP4 STPG1 STX17 STYXL1 SURF6 SZT2 TEDC1 THAP9 TLCD4 TMEM143 TMEM17 TMEM170B TMEM237 TMEM47 TMEM69 TNRC6A TPGS1 TPX2 TTI2 UBAP1 VMA12 WDR93 XRRA1 ZC3H18 ZNF503 ZNHIT2

Column: supp_gr.216226.116_Supplemental_Table_2.xlsx-Hidden_genes-Bothrioplana_semperi
Caption: Supplemental Material
Genes (91): AHCTF1 ALMS1 ARSB AVL9 BTBD17 C1QBP C20orf96 CCDC138 CCDC158 CCDC17 CCDC174 CCDC18 CCDC34 CEP295 CLDN10 COX16 CWC25 DEUP1 ECSIT EOGT ERC1 ESCO2 ESPL1 EVC2 FAM234B FSIP1 GFRA3 GMNN GOLGA1 GRIPAP1 HAX1 HBZ HEATR6 ICE2 IQGAP2 KANSL3 KIAA1217 MAP10 MED11 MICOS13 MIEF1 MIIP MKRN2OS MRM1 MRPL27 MRPS15 MSL3 MTUS2 MYD88 MZT2A NALF2 NDUFAF4 NEMP2 NPTX1 PET117 POLR1F PRORP PSMG3 PTCD3 REV1 RIPOR2 RTTN SARNP SLC33A2 SLC48A1 SMPD3 SNAPC1 SPATA7 TMEM101 TMEM134 TMEM143 TMEM177 TMEM186 TMEM198 TMEM234 TMEM237 TMEM47 TMEM53 TMEM9B TMUB2 TNRC6A TOMM22 TOR1AIP1 UBXN11 UQCR11 VHL VPS54 WHR1 ZNF839 ZSWIM1 ZSWIM3

Column: supp_gr.216226.116_Supplemental_Table_2.xlsx-Hidden_genes-Schistosoma_mansoni
Caption: Supplemental Material
Genes (87): ACIN1 ADTRP AIFM1 ASPSCR1 BDP1 BTBD7 C2CD2 CCDC169 CCDC174 CCDC57 CCDC86 CEP290 CEP43 CEP95 CIAO3 CLNS1A CLSPN COX6C CYB561D2 DCPS DOCK11 DPH6 ECSIT EFHD2 EXOC4 EXOC8 EXOSC6 F8A1 FAM177A1 FBXO7 GLMP GOLGA2 GSS GTF3C4 HHAT HIP1R IBA57 IMMT IRF2 JAGN1 LAPTM4A MKI67 MRPL35 MRPL40 MRPS30 NDUFB10 NDUFB11 ODR4 PAN3 PATL1 PET117 PIGX POLA2 PPP6R1 PREB PTCD1 PTCD3 RAPH1 RFT1 RPP25L RTF2 RTN4IP1 SCLT1 SDAD1 SH2B2 SLC30A9 SLC33A2 SLC38A12 SMPD4 SNRNP25 STEEP1 SYN2 TBCA TENT2 TEX47 THUMPD3 TMF1 TTC8 TUBGCP6 UBAP2L URB1 VIPAS39 VPS39 VPS51 ZC4H2 ZNF511 ZNF839

Column: supp_gr.216226.116_Supplemental_Table_2.xlsx-Hidden_genes-Fascioloides_magna
Caption: Supplemental Material
Genes (84): ADISSP ALMS1 AQP11 ASCC2 BAG1 BBS5 BBS9 BLOC1S2 BNIP1 C19orf44 C2CD2 CCDC142 CCDC158 CCDC166 CCDC57 CCDC60 CCDC66 CEP295 CFAP20DC CFAP53 CLDN10 COBLL1 ECSIT EXOSC6 F8A1 FAM81A FBXO7 GFRA3 GLMP GON4L GPR180 GTF3C1 HAPSTR1 INTS10 LAMTOR1 MED1 METTL23 MICOS13 MKI67 MRNIP MRPL10 MRPL27 MRPL50 MRPS27 MZT2A NALF2 NCOA4 NDUFAF4 NDUFB11 OSTM1 PFDN1 POLR1F POLR3D PSMG3 PTAR1 RPP25L RRBP1 RTP4 RTTN SAMD10 SCG5 SCLT1 SPAG8 SPATA18 SPATS1 STOX1 TBCA TCAF2 TMEM101 TMEM123 TMEM138 TMEM143 TMEM177 TMEM47 TMEM9B TOR1AIP1 TPX2 TRABD2B TSSC4 TTI2 UBAP1 VHL ZC4H2 ZNF839

Column: supp_gr.216226.116_Supplemental_Table_2.xlsx-Hidden_genes-Hymenolepis_microstoma
Caption: Supplemental Material
Genes (54): BICDL1 BOK CEP152 CHMP6 EIF3J EXOC1 EXOSC5 FAM185A FBH1 GLMP GMNN GOLGA3 GON4L GPM6B GTF3C4 HBZ HYCC2 HYLS1 IBA57 IQCK MED20 MRGBP MRPL10 MRPL50 MRPS30 MTTP NALF2 NCSTN NDUFA1 NDUFB10 NDUFB11 PSMF1 PTCD3 RB1CC1 RIN2 RNASEH2B RSPH14 SCG5 SDS SPARC TBCA TCHP TEX47 TIMM29 TMEM143 TMEM177 TOR1AIP1 TTI2 UBAP1 VIPAS39 VPS37B XRRA1 ZNF839 ZNHIT2
